Paper: PMC8195602
Source: Rummagene, which extracts columns of genes from supplementary tables. Genes are given as human symbols even where the study used another organism, and not in the table's order.

Column: elife-66222-fig8-data1.xlsx-Figure_8-figure_supplement2-Figure_8-figure_supplement_2A
Caption: An Excel sheet with numerical quantification data
Genes (9): CD163, IL20, IL10, IL19, CCR2, CX3CR1, NOS2, IFNAR1, IL24

Column: elife-66222-supp1.docx-0-Primer
Caption: 30 s followed by 60°C for 45 s. The primer sequences are listed in **Supplementary file 1**  Primes for qPCR.The primers used for qRT-PCR and ChIP- qPCR analyses
Genes (15): NOS2, CD163, IL20RA, IL18, IL20RB, CD68, IL19, CX3CR1, MRC1, IL20, IFNAR1, CCR2, ARG1, IL24, IL10
